Paper: PMC10694675
Source: Rummagene, which extracts columns of genes from supplementary tables. Genes are given as human symbols even where the study used another organism, and not in the table's order.

Column: main.nxml--Manual_gating
Genes (10): B3GAT1, BCL2, CCR4, CCR5, CD38, CD99, CXCR3, CXCR5, IL7R, NCAM1
